Paper: PMC12360735
Source: Rummagene, which extracts columns of genes from supplementary tables. Genes are given as human symbols even where the study used another organism, and not in the table's order.

Column: dne-2025-0047-0004-541908.nxml-Table_1-Gene
Genes (8): ATM, ATR, FANCA, FANCC, FANCE, FANCI, PPM1D, SLX4

Column: Supplementary_material-Suppl.4-s4.xlsx-A_Herb-Unnamed_3
Genes (7): ATM, ATR, FANCA, FANCC, FANCE, FANCI, PPM1D

Column: Supplementary_material-Suppl.5-s5.xlsx-Sheet1-Unnamed_2
Genes (28): AHNAK, C7, CACNA1H, CACNA1S, CLPB, CPAP, DBH, DOCK8, IGLL1, KMT2D, LIG4, MED1, MEFV, MTO1, NLRX1, NOD2, PARN, RAG2, RNASEH2B, SLC13A5, SP110, TCN2, THRAP3, TICAM1, TNFRSF13B, TYK2, UNC93B1, VPS13B
